Gene lists read by software from the paper's tables and supplementary files (Rummagene). Names were converted to human gene symbols, whatever the organism studied; row order is not kept.

Genes (817): ABCF2, ACD, ACLY, ACTB, ACTR2, ADH5, ADNP, ADSL, AFG2B, AGAP3, AGTPBP1, AHCY, AKR1B1, ALDH7A1, ALYREF, AMBRA1, AMOT, ANAPC7, ANKRD40, ANKRD54, ANXA11, ANXA7, AP1M1, AP3M1, API5, APOBEC3C, ARCN1, ARGLU1, ARHGEF39, ARK2N, ARL3, ARMC6, ARPC3, ARPIN, ASAP2, ASNS, ASPH, ATAD5, ATG7, BAZ1B, BCL9, BCL9L, BCLAF1, BCOR, BOLA2, BRAT1, BRCA2, BRCC3, BUB3, BUD13, BUD23, BZW1, C15orf40, C19orf44, C19orf47, C19orf53, C1orf52, C5orf24, C8orf33, CA2, CACYBP, CALD1, CAPRIN1, CASC3, CASP2, CASP3, CBFA2T2, CBX3, CBX4, CBX5, CCAR1, CCDC28A, CCDC86, CCNA2, CCT2, CCT3, CCT4, CCT6A, CCT7, CD59, CDC20, CDC6, CDC7, CDC73, CDCA2, CDCA5, CDCA8, CDK1, CDK12, CDK4, CDKAL1, CDKN2A, CDT1, CECR2, CENPF, CENPM, CENPN, CENPV, CEP170, CEP85, CEP95, CFAP97, CGGBP1, CHAF1A, CHD1L, CHD4, CHD8, CHERP, CHTOP, CHUK, CIAPIN1, CIRBP, CKAP2, CKAP2L, CKMT1A, CLASP2, CLK3, CLSPN, CMPK1, CMTR1, COG2, CPSF6, CPSF7, CPTP, CREBBP, CSE1L, CSK, CSNK1D, CSNK1E, CSTB, CSTF2T, CTH, CTNND1, CWC25, CXXC5, CYB5D1, DAPK3, DAZAP1, DCLRE1A, DCXR, DDX17, DDX18, DDX20, DDX21, DDX27, DDX39A, DDX39B, DDX3X, DDX46, DDX5, DDX50, DDX51, DDX54, DEK, DEPDC1B, DHX15, DHX36, DHX37, DHX40, DHX57, DHX9, DIMT1, DIS3, DMAP1, DNAAF19, DNAJA1, DNAJB1, DNAJC9, DNM2, DNMT1, DPF2, DRAP1, DRG2, DSG2, DSN1, DSP, DSTN, DTL, DTX2, DUSP11, DVL2, DYNLL1, DYRK1A, EDF1, EEF1A1, EEF1A2, EEF1G, EEF2, EIF1AD, EIF2S3, EIF3C, EIF3D, EIF3K, EIF4A1, EIF4A3, EIF4ENIF1, EIF4G2, EIF4H, EIF5A, EIF5B, EIF6, ELAC2, ELAVL1, ENSA, ERCC6, ERI3, ERP44, ESCO2, ESF1, EXO1, EXOSC1, EXOSC10, FAAP20, FAM117B, FAM169A, FAM53C, FARSA, FAU, FBL, FEN1, FOXF1, FOXF2, FRG1, FSAF1, FTO, FUBP1, FUBP3, FUS, G3BP1, GALK1, GAPDH, GAR1, GART, GBF1, GEN1, GIGYF2, GLE1, GLRX2, GLRX3, GMDS, GMPS, GNB1, GNL3L, GNPNAT1, GPATCH1, GPATCH11, GPATCH4, GPI, GTF2I, GTF3C4, GTPBP4, GTSE1, H1-0, H1-2, H1-3, H1-4, H2AC6, H2AX, H2AZ1, H2BC11, H2BC13, H2BC15, H2BC17, H2BC21, H2BC26, H2BC5, H3-3A, H3-4, H3C1, H4C1, HAUS6, HBA1, HBB, HDDC3, HDGFL3, HELLS, HJURP, HLTF, HMGA1, HMGB1, HMGB2, HMGB3, HMGN1, HMGN2, HMMR, HNRNPA0, HNRNPA1, HNRNPA2B1, HNRNPA3, HNRNPAB, HNRNPC, HNRNPD, HNRNPDL, HNRNPF, HNRNPH1, HNRNPH2, HNRNPH3, HNRNPK, HNRNPL, HNRNPM, HNRNPU, HNRNPUL1, HOOK1, HOXA5, HOXC11, HOXD13, HP1BP3, HPS3, HSP90AB1, HSPA1A, HSPA6, HSPA8, HUWE1, IFFO1, IMPDH2, INCENP, INSR, IP6K2, IRF2BP1, IRF2BP2, IRS4, ITGA2, IWS1, JADE3, JPT1, JPT2, JUN, KAT2A, KAT8, KDM6A, KDM6B, KHDRBS1, KHSRP, KIF11, KIF23, KIF2C, KIFC1, KLHL11, KNOP1, L3MBTL3, LAGE3, LAS1L, LCOR, LDB1, LDHA, LDHB, LIAT1, LIG3, LLPH, MACIR, MACROH2A1, MAGED1, MAGED2, MAGI1, MAML1, MAP4, MAP7D1, MAP7D3, MAPKAPK3, MARCHF7, MATR3, MBD1, MCAM, MCM10, MCM9, MCMBP, MDH1, MECP2, MED15, MELK, METAP2, MFAP1, MITD1, MKI67, MKRN2, MLF2, MLST8, MMS19, MORC2, MORF4L2, MPG, MPP1, MRE11, MRPL15, MRPL2, MRPL22, MRPL28, MRPS24, MRPS9, MRTO4, MSH3, MSH6, MTAP, MTHFD1, MTHFD2, MYBBP1A, MYH9, NACC1, NAF1, NARF, NARS1, NASP, NAT10, NCAPH2, NCOA4, NCOA5, NDUFB4, NEK1, NEK9, NELFE, NET1, NFKBIL1, NFRKB, NFX1, NIPBL, NKIRAS2, NKRF, NKX2-4, NLRP13, NOL10, NOL7, NOLC1, NONO, NOP10, NOP16, NOP2, NOP56, NOP58, NOSIP, NPM1, NPM3, NRGN, NSA2, NSD1, NSD2, NSMCE1, NSMCE3, NSUN2, NSUN5, NTPCR, NUBP1, NUCKS1, NUCLEOLIN, NUDC, NUMA1, NUP107, NUP214, NUP37, ONECUT2, ORC4, P4HB, PABPN1, PAFAH1B1, PARP1, PARP11, PARP2, PARP8, PATL1, PBK, PCBP1, PCLAF, PCMT1, PCNP, PDCD7, PDHA1, PDIA3, PDIA4, PDIA6, PDS5B, PES1, PFAS, PFDN2, PHAX, PHF10, PHF2, PHGDH, PIAS4, PIGS, PIK3C2A, PIK3R4, PIMREG, PIN4, PITHD1, PITX1, PKM, PLEKHA1, PLEKHA5, PLPBP, PMVK, PNKP, POC1B, POLA1, POLA2, POLD1, POLD3, POLDIP3, POLE, POLR2A, POLR3A, PPAN, PPHLN1, PPIA, PPIL2, PPME1, PPP1CB, PPP2R3B, PRIM2, PRKDC, PRMT5, PROSER2, PRPF8, PRR12, PRRC2A, PRRC2B, PRRC2C, PSMA2, PSMA4, PSMB2, PSMB3, PSMC2, PSMC4, PSMD3, PTBP1, PTGES3, PTMA, PTPRF, PTPRG, PTPRS, PUM3, PYCR2, QKI, QSER1, RAB1A, RAB35, RAB5C, RAB6A, RACK1, RAD54L, RAE1, RAF1, RAI1, RAN, RANBP2, RAVER1, RBBP6, RBM12B, RBM14, RBM15, RBM27, RBM28, RBM3, RBM33, RBM4, RBM41, RBMX, RCC1, RCC2, RECQL, RECQL5, REXO4, RFC1, RFC4, RIF1, RNASEH2B, RNF114, RNF166, RNF168, RNF40, RNGTT, RNPS1, RPA1, RPA3, RPAP2, RPL10, RPL10A, RPL11, RPL13, RPL13A, RPL14, RPL15, RPL17, RPL18, RPL18A, RPL21, RPL23A, RPL24, RPL26, RPL27, RPL27A, RPL28, RPL29, RPL3, RPL32, RPL34, RPL37, RPL37A, RPL4, RPL5, RPL6, RPL7, RPL7A, RPL8, RPS10, RPS11, RPS16, RPS2, RPS23, RPS25, RPS27, RPS3A, RPS4X, RPS5, RPS6, RPS7, RPS8, RPS9, RRAGA, RREB1, RRM1, RRP12, RRP15, RSBN1L, RSL1D1, RTCB, RXRB, SAFB, SAFB2, SALL2, SAPCD2, SART1, SAV1, SBDS, SCRIB, SDAD1, SDHB, SDHC, SEC13, SEC23B, SEC63, SELENOF, SENP3, SERBP1, SERF2, SET, SETD3, SETD4, SF1, SF3A1, SF3A2, SF3B2, SF3B3, SF3B6, SFPQ, SHKBP1, SIRAL1, SIRT6, SLAIN1, SLC25A5, SLF1, SLF2, SLTM, SMAD1, SMARCAD1, SMARCAL1, SMARCC1, SMC1A, SMN1, SMU1, SND1, SNIP1, SNRPB, SNRPG, SNW1, SON, SPAG7, SPATS2, SPRTN, SPTY2D1, SRP68, SRPRA, SRRT, SRSF10, SRSF2, SRSF4, SRSF6, SRSF9, SS18, SSB, SSR4, SSRP1, STK33, STMN1, STPG1, SUB1, SUGT1, SUMO2, SUPT16H, SUPV3L1, SURF2, SURF6, SYNCRIP, TAF15, TAGLN2, TARDBP, TARS3, TBCE, TCEAL8, TCOF1, TELO2, TERF1, THAP11, THAP4, THOC3, THUMPD3, THYN1, TIMELESS, TIPARP, TK1, TLK2, TMA16, TMA7, TMEM109, TMPO, TNRC6C, TOMM70, TOP1, TOP2A, TOP2B, TOP3A, TP53, TPI1, TRAFD1, TRAPPC13, TRIM28, TRIM33, TRIM65, TRIP12, TRIP6, TRMT1, TRMT6, TSNAX, TSTD2, TTC4, TTK, TUB, TUBG1, TXN, TXNDC5, U2AF1, UBB, UBE2D3, UBE2L3, UBE2M, UBE2N, UBE2O, UBL5, UBOX5, UBQLN4, UBXN1, UCKL1, UHRF1, UNCX, UNG, UQCRQ, USP1, USP28, USP39, USP54, UTP11, VCP, VIM, VPS72, VRK1, WASF1, WBP11, WDHD1, WDR4, WDR43, WDR44, WDR6, WDR81, WDTC1, WRNIP1, XPA, XPC, XPO1, XRCC1, XRCC5, XRCC6, YEATS4, YTHDC2, YY1, ZBTB33, ZC2HC1A, ZC3H18, ZC3H3, ZC3H7A, ZC3HAV1, ZFP36L1, ZFP91, ZMYM3, ZMYM6, ZNF22, ZNF281, ZNF318, ZNF48, ZNF507, ZNF512, ZNF512B, ZNF598, ZNF609, ZNF638, ZNF644, ZNF664, ZNF736, ZNF771, ZRANB2
Column: elife-60480-supp1.xlsx-S5_All_ADPr_sites-Gene_name_primary
Caption: direct targets of PARP-7, many of which are RNA binding and RNA regulatory proteins (**Supplementary file 1**)  See Excel file.Tab 1: PARP-7 MARylation targets identified from HEK 293 T cell lysates using a chemical genetic approach. Tab 2: PARP-7 interactors identified from HEK 293 T cells using proximity labeling (BioID approach) Tab 3: reviGO analysis, related to Figure 1a. Tab 4: Metascape GO analysis, related to Figure 1b. Tab 5: ADP-ribosylation targets and sites identified from HEK 293 T cells expressing PARP-13.2 alone, PARP-7 alone, or PARP-13.2 and PARP-7. Tab 6: Number of cysteine sites per protein target, related to Figure 4d

Genes (763): ABCF2, ACD, ACLY, ACTR2, ADH5, ADNP, ADSL, AFG2B, AGAP3, AGTPBP1, AHCY, AKR1B1, ALDH7A1, ALYREF, AMBRA1, AMOT, ANAPC7, ANKRD40, ANKRD54, ANXA11, ANXA7, AP3M1, API5, APOBEC3C, ARCN1, ARGLU1, ARHGEF39, ARK2N, ARL3, ARMC6, ARPC3, ASAP2, ASNS, ASPH, ATAD5, ATG7, BAZ1B, BCL9, BCL9L, BCLAF1, BCOR, BOLA2, BRAT1, BRCA2, BRCC3, BUB3, BUD13, BUD23, BZW1, C11orf98, C15orf40, C19orf44, C19orf47, C19orf53, C1orf52, C5orf24, C8orf33, CA2, CACYBP, CALD1, CAPRIN1, CASC3, CASP2, CASP3, CBFA2T2, CBX3, CBX4, CBX5, CCAR1, CCDC28A, CCDC86, CCNA2, CCT2, CCT3, CCT4, CCT6A, CCT7, CD59, CDC20, CDC6, CDC7, CDC73, CDCA2, CDCA5, CDCA8, CDK12, CDK4, CDKAL1, CDKN2A, CDT1, CECR2, CENPF, CENPM, CENPN, CENPV, CEP170, CEP85, CEP95, CFAP97, CGGBP1, CHAF1A, CHD1L, CHD4, CHD8, CHERP, CHTOP, CHUK, CIAPIN1, CIRBP, CKAP2, CKAP2L, CLASP2, CLK3, CLSPN, CMPK1, CMTR1, COG2, CPSF6, CPSF7, CPTP, CREBBP, CSE1L, CSK, CSNK1E, CSTB, CSTF2T, CTH, CTNND1, CWC25, CXXC5, CYB5D1, DAPK3, DAZAP1, DCLRE1A, DCXR, DDX17, DDX18, DDX20, DDX21, DDX27, DDX39A, DDX39B, DDX3X, DDX46, DDX5, DDX50, DDX51, DDX54, DEK, DEPDC1B, DHX15, DHX36, DHX37, DHX40, DHX57, DHX9, DIMT1, DIS3, DMAP1, DNAAF19, DNAJA1, DNAJB1, DNAJC9, DNM2, DNMT1, DPF2, DRAP1, DRG2, DSG2, DSN1, DSP, DSTN, DTL, DTX2, DUSP11, DVL2, DYRK1A, EDF1, EEF1A2, EEF1G, EEF2, EIF1AD, EIF2S3, EIF3D, EIF3K, EIF4A1, EIF4A3, EIF4ENIF1, EIF4G2, EIF4H, EIF5B, EIF6, ELAC2, ELAVL1, ENSA, ERCC6, ERI3, ERP44, ESCO2, ESF1, EXO1, EXOSC1, EXOSC10, FAM117B, FAM169A, FAM53C, FARSA, FAU, FBL, FEN1, FOXF2, FRG1, FSAF1, FTO, FUBP1, FUBP3, FUS, G3BP1, GALK1, GAPDH, GAR1, GART, GBF1, GEN1, GIGYF2, GLE1, GLRX2, GLRX3, GMDS, GMPS, GNL3L, GNPNAT1, GPATCH1, GPATCH11, GPATCH4, GPI, GTF2I, GTF3C4, GTPBP4, GTSE1, H1-0, H1-2, H1-3, H1-4, H2AX, H2BC13, H2BC15, H2BC17, H2BC26, H2BC5, H3-4, H4C1, HAUS6, HBA1, HDDC3, HDGFL3, HELLS, HJURP, HLTF, HMGA1, HMGB1, HMGB2, HMGB3, HMGN1, HMGN2, HMMR, HNRNPA0, HNRNPA1, HNRNPA2B1, HNRNPA3, HNRNPAB, HNRNPC, HNRNPD, HNRNPDL, HNRNPF, HNRNPH1, HNRNPH2, HNRNPH3, HNRNPK, HNRNPL, HNRNPM, HNRNPU, HNRNPUL1, HOOK1, HOXA5, HOXC11, HOXD13, HP1BP3, HPS3, HSP90AB1, HSPA8, HUWE1, IMPDH2, INCENP, INSR, IP6K2, IRF2BP1, IRF2BP2, IRS4, ITGA2, IWS1, JADE3, JPT1, JUN, KAT2A, KAT8, KDM6A, KDM6B, KHDRBS1, KHSRP, KIF11, KIF23, KIF2C, KIFC1, KLHL11, KNOP1, L3MBTL3, LAGE3, LAS1L, LDB1, LDHA, LDHB, LIG3, LLPH, MACIR, MACROH2A1, MAGED1, MAGED2, MAGI1, MAML1, MAP4, MAP7D1, MAP7D3, MAPKAPK3, MATR3, MBD1, MCAM, MCM10, MCM9, MCMBP, MDH1, MECP2, MED15, MELK, METAP2, MFAP1, MITD1, MKI67, MKRN2, MLF2, MLST8, MMS19, MORC2, MORF4L2, MPP1, MRE11, MRPL15, MRPL2, MRPL22, MRPL28, MRPS24, MRPS9, MRTO4, MSH3, MSH6, MTAP, MTHFD1, MTHFD2, MYBBP1A, MYH9, NACC1, NAF1, NARF, NARS1, NASP, NAT10, NCAPH2, NCOA4, NCOA5, NDUFB4, NEK1, NEK9, NELFE, NET1, NFKBIL1, NFRKB, NFX1, NIPBL, NKIRAS2, NKRF, NKX2-4, NLRP13, NOL10, NOL7, NOLC1, NONO, NOP10, NOP16, NOP2, NOP56, NOP58, NOSIP, NPM1, NPM3, NRGN, NSA2, NSD1, NSD2, NSMCE1, NSMCE3, NSUN2, NTPCR, NUBP1, NUCKS1, NUCLEOLIN, NUDC, NUMA1, NUP107, NUP214, NUP37, ONECUT2, ORC4, P4HB, PABPN1, PAFAH1B1, PARP1, PARP11, PARP2, PARP8, PBK, PCBP1, PCLAF, PCMT1, PCNP, PDCD7, PDHA1, PDIA3, PDIA4, PDIA6, PDS5B, PES1, PFAS, PFDN2, PHAX, PHF10, PHF2, PHGDH, PIAS4, PIGS, PIK3C2A, PIK3R4, PIMREG, PIN4, PITHD1, PITX1, PKM, PLEKHA1, PLEKHA5, PLPBP, PMVK, PNKP, POLA1, POLA2, POLD1, POLD3, POLDIP3, POLE, POLR2A, POLR3A, PPAN, PPHLN1, PPIA, PPIL2, PPME1, PPP1CB, PPP2R3B, PRIM2, PRKDC, PRMT5, PRPF8, PRR12, PRRC2B, PRRC2C, PSMA2, PSMA4, PSMB2, PSMB3, PSMC2, PSMC4, PSMD3, PTBP1, PTGES3, PTMA, PTPRF, PTPRG, PUM3, PYCR2, QKI, QSER1, RAB5C, RAB6A, RACK1, RAD54L, RAE1, RAF1, RAI1, RAN, RAVER1, RBBP6, RBM12B, RBM14, RBM15, RBM27, RBM28, RBM3, RBM33, RBM41, RBMX, RCC1, RCC2, RECQL, RECQL5, REXO4, RFC1, RFC4, RIF1, RNASEH2B, RNF114, RNF166, RNF168, RNF40, RNGTT, RNPS1, RPA1, RPA3, RPAP2, RPL10, RPL10A, RPL11, RPL13, RPL13A, RPL14, RPL15, RPL18, RPL18A, RPL21, RPL23A, RPL24, RPL26, RPL27, RPL27A, RPL28, RPL29, RPL3, RPL32, RPL34, RPL37, RPL37A, RPL4, RPL5, RPL6, RPL7, RPL7A, RPL8, RPS11, RPS16, RPS2, RPS23, RPS25, RPS3A, RPS4X, RPS5, RPS6, RPS7, RPS8, RPS9, RRAGA, RREB1, RRM1, RRP12, RRP15, RSBN1L, RSL1D1, RTCB, RXRB, SAFB, SAFB2, SALL2, SAPCD2, SART1, SAV1, SBDS, SCRIB, SDAD1, SDHB, SDHC, SEC13, SEC23B, SEC63, SENP3, SERBP1, SERF2, SET, SETD3, SETD4, SF1, SF3A1, SF3A2, SF3B2, SF3B3, SF3B6, SFPQ, SHKBP1, SIRAL1, SIRT6, SLAIN1, SLC25A5, SLF1, SLF2, SLTM, SMARCAD1, SMARCAL1, SMARCC1, SMC1A, SMU1, SND1, SNIP1, SNW1, SON, SPAG7, SPATS2, SPRTN, SPTY2D1, SRP68, SRPRA, SRRT, SRSF10, SRSF2, SRSF4, SRSF6, SRSF9, SS18, SSB, SSR4, SSRP1, STK33, STMN1, STPG1, SUB1, SUGT1, SUPT16H, SUPV3L1, SURF2, SURF6, TAF15, TAGLN2, TARDBP, TARS3, TBCE, TCEAL8, TCOF1, TELO2, TERF1, THAP11, THAP4, THOC3, THUMPD3, THYN1, TIMELESS, TIPARP, TK1, TMA16, TMA7, TMEM109, TMPO, TNRC6C, TOMM70, TOP1, TOP2A, TOP2B, TOP3A, TP53, TPI1, TRAFD1, TRAPPC13, TRIM28, TRIM33, TRIM65, TRIP12, TRIP6, TRMT1, TRMT6, TSTD2, TTC4, TTK, TXN, TXNDC5, U2AF1, UBE2L3, UBE2M, UBE2N, UBE2O, UBL5, UBOX5, UBQLN4, UBXN1, UCKL1, UHRF1, UNCX, UNG, UQCRQ, USP1, USP28, USP39, USP54, UTP11, VCP, VIM, VPS72, VRK1, WASF1, WBP11, WDHD1, WDR4, WDR43, WDR44, WDR6, WDR81, WDTC1, WRNIP1, XPA, XPC, XPO1, XRCC1, XRCC5, XRCC6, YEATS4, YTHDC2, YY1, ZBTB33, ZC2HC1A, ZC3H18, ZC3H3, ZC3H7A, ZC3HAV1, ZFP36L1, ZMYM3, ZMYM6, ZNF22, ZNF281, ZNF318, ZNF48, ZNF507, ZNF512, ZNF512B, ZNF598, ZNF609, ZNF638, ZNF644, ZNF664, ZNF736, ZNF771, ZRANB2
Column: elife-60480-supp1.xlsx-S5_All_ADPr_sites-Gene_names

Paper: PMC7880690
